Paper: PMC10876477
Source: Rummagene, which extracts columns of genes from supplementary tables. Genes are given as human symbols even where the study used another organism, and not in the table's order.

Column: fcvm-10-1287724.nxml-Table_2-Protein; fcvm-10-1287724.nxml-Table_3-Protein; fcvm-10-1287724.nxml-Table_4-Protein
Genes (29): ACTA1 AGT ALDOA C1S CAT CD14 CRP CST3 GAPDH GSTO1 IGFBP2 LBP LCP1 LDHB LRG1 MAN1A1 PCSK9 PDE4DIP PFN1 S100A8 SAA1 SAA4 SERPINA1 SERPINA10 SERPINA3 SERPINA5 SPP2 VCAM1 VCL

Column: Datasheet1.docx-0-Genes
Genes (65): A1BG A2M ABCC2 ACTA1 ACTBL2 ACTN4 ADH1B ADIPOQ AFM AGT AHSG ALAD ALB ALDH1A1 ALDOA ALDOB AMBP AMY2A APCS APMAP APOA1 APOA2 APOA4 APOB APOC1 APOC2 APOC3 APOC4 APOD APOE APOH APOL1 APOM ARSB ATRN AZGP1 B2M BCHE BLVRB BPGM BTD C1QA C1QB C1QC C1R C1RL C1S C2 C3 C4A C4BPA C4BPB C4B_2 C5 C6 C7 C8A C8B C8G C9 CA1 CA2 CARD9 CAT CD14

Column: Datasheet1.docx-0-Genes_1
Genes (64): CD163 CD5L CDH1 CDH5 CETP CFB CFD CFH CFHR1 CFHR2 CFHR4 CFHR5 CFI CFL2 CFP CHGA CHI3L1 CHL1 CKM CLEC3B CLU CNDP1 COL18A1 COL6A3 COLEC11 COMP CP CPA1 CPB2 CPN1 CPN2 CPS1 CRISP3 CRP CRTAC1 CST3 CTSB CTSD CTSG DBH ECM1 EFEMP1 ELANE ENO1 F10 F11 F12 F13A1 F13B F2 F5 F7 F9 FAH FAM91A1 FBLN1 FCGBP FCGR3A FCN2 FCN3 FERMT3 FETUB FGA FGB

Column: Datasheet1.docx-0-Genes_2
Genes (38): FGG FGL1 FLNA FN1 FTL GAPDH GC GGH GKN1 GMDS GP1BA GPI GPLD1 GPX3 GSN GSTO1 GSTP1 H4C16 HABP2 HBA2 HBB HBD HBG2 HFE HGFAC HP HPR HPX HRG HSP90AA1 HSPA2 HSPA5 HSPA8 ICAM1 IGF2 IGFALS IGFBP2 IGFBP3

Column: Datasheet1.docx-0-Genes_4
Genes (65): IGSF1 IL1RAP ITIH1 ITIH2 ITIH3 ITIH4 JCHAIN KLKB1 KNG1 KRT1 KRT10 KRT14 KRT16 KRT2 KRT5 KRT8 KRT9 LBP LCAT LCN2 LCP1 LDHA LDHB LGALS3BP LILRA3 LPA LRG1 LTF LUM LYZ MAN1A1 MASP1 MASP2 MB MBL2 MDH1 MINPP1 MMP9 MPO MST1 NME2 NRP1 ORM1 ORM2 PAM PCOLCE PCSK9 PCYOX1 PDE4DIP PEBP1 PF4 PFN1 PGAM2 PGD PGK1 PGLYRP2 PI16 PIGR PKM PLG PLIN1 PLTP PNLIP PON1 PON3

Column: Datasheet1.docx-0-Genes_5
Genes (64): POSTN PPBP PPIA PRDX2 PRDX6 PRG2 PRG4 PROC PROCR PROS1 PROZ PRSS1 PRTN3 PTGDS PTX3 PZP QSOX1 RARRES2 RBP4 RNASE4 RNH1 S100A8 S100A9 SAA1 SAA2 SAA4 SELENBP1 SELENOP SERPINA1 SERPINA10 SERPINA3 SERPINA4 SERPINA5 SERPINA6 SERPINA7 SERPINB1 SERPINC1 SERPIND1 SERPINE1 SERPINF1 SERPINF2 SERPING1 SHBG SOD3 SPP2 TF TFRC TGFBI THBS1 THBS4 TIMP1 TLN1 TNXB TPI1 TRAP1 TRIM42 TTR VASN VCAM1 VCL VTN VWF YWHAE YWHAZ
